Source: Rummagene, which extracts columns of genes from supplementary tables. Genes are given as human symbols even where the study used another organism, and not in the table's order.

Genes (10): NCS1 CELF4 HMGCS2 KHDRBS3 MYOD1 FBL TPH1 ATPSCKMT PMP22 PROM1
Column: annrheumdis-2012-201742.nxml--Unnamed_5
Caption: methods. The summary results of the stage 1 and 2 meta-analysis are presented in **table 2**  Association results of the 10 top hitsNearest geneFAM173BPMP22HMGCS2TPH1PROM1FREQBRUNOL4KHDRBS3MYOD1FBL

Paper: PMC3691951
